Source: Rummagene, which extracts columns of genes from supplementary tables. Genes are given as human symbols even where the study used another organism, and not in the table's order.

Genes (9): DRD2, HTR3A, COMT, ABCB1, HRH4, BDNF, MTHFR, AKT1, HRH3
Column: tp2017143a.nxml--Gene
Caption: two significant SNPs in Henan cohort and two genotypes in meta-analysis without P-value correction (**Table 4**)  Validation of 17 SNPs associated with risperidone treatment response found in other literatures (no non-genetic factor adjustment)ABCB1HTR3ADRD2MTHFR5HTR6AKT1HRH35HTR2CHRH4BDNF5HTR1A5HTR2ACOMT

Genes (5): CYP3A4, ABCB1, DRD2, CYP2D6, HTR2A
Column: tp2017143x1.docx-3-Gene
Caption: Click here for additional data file

Paper: PMC5538123
